Paper: PMC13547204
Source: Rummagene, which extracts columns of genes from supplementary tables. Genes are given as human symbols even where the study used another organism, and not in the table's order.

Column: v1.xml-Table_1-Marker
Genes (10): PAX8, WT1, CDKN2A, PECAM1, SMARCA4, SOX10, INSM1, CD34, PMEL, MDM2
